Paper: PMC10518256 (part 2 of 2)
Gene lists read by software from the paper's tables and supplementary files (Rummagene). Names were converted to human gene symbols, whatever the organism studied; row order is not kept.

Column: 43018_2023_628_MOESM2_ESM.xlsx-Table_S7-GPcyan
Genes (98): AHCY, ALKBH7, C1QBP, CCNB1IP1, CLNS1A, DRG1, EEF1B2, EIF3E, EIF3H, FAU, FIS1, FUNDC2, HDDC2, IGBP1, LYRM4, MRPL33, MRPL54, NACA, NOPCHAP1, PDCD2, PFDN5, PHB2, POLR1D, PRADC1, RACK1, RPL10, RPL10A, RPL11, RPL12, RPL13, RPL13A, RPL14, RPL15, RPL18, RPL18A, RPL19, RPL21, RPL22, RPL23, RPL23A, RPL24, RPL26, RPL27, RPL27A, RPL29, RPL30, RPL31, RPL32, RPL34, RPL35, RPL35A, RPL36, RPL37, RPL37A, RPL38, RPL39, RPL41, RPL5, RPL7, RPL7A, RPL8, RPL9, RPLP0, RPLP2, RPS11, RPS12, RPS13, RPS14, RPS15, RPS15A, RPS18, RPS19, RPS2, RPS20, RPS21, RPS23, RPS24, RPS25, RPS27, RPS27A, RPS29, RPS3, RPS3A, RPS4X, RPS5, RPS6, RPS7, RPS8, RPS9, RPSA, RWDD1, SNRPD2, SSR2, TMEM256, TOMM7, TPT1, UBA52, UXT

Column: 43018_2023_628_MOESM2_ESM.xlsx-Table_S7-GPgreen
Genes (268): ACP1, AIMP1, ALG5, ANAPC13, ANAPC16, AP3S1, ARF4, ARMC10, ARPC3, ARPC5, ASF1A, ATG5, ATP23, ATP5F1C, ATP5MK, ATP6V1D, B2M, BCAS2, BET1, BRIX1, C1GALT1C1, C8orf76, CALM2, CAPZA1, CASP3, CBX3, CCDC90B, CCNC, CCNG1, CCT8, CD47, CD58, CDC123, CDC42, CENPQ, CETN2, CETN3, CGRRF1, CHMP5, CISD1, CISD2, CNIH1, CNIH4, CNOT7, COA6, COMMD10, COMMD3, COMMD6, COMMD8, COPZ1, COQ5, COX16, COX6A1, COX7A2L, CRIPT, CRLS1, CSE1L, CYB5B, CYCS, DCTN6, DERA, DERL2, DNAJC15, DPH3, DPH6, DPM1, DRAM2, DSTN, EAPP, EBPL, EEF1E1, EIF1AX, EIF3M, ELMOD2, EMC4, EMC7, ERH, ESD, FKBP1B, FKBP3, FUNDC1, GCA, GDI2, GEMIN2, GGCT, GLO1, GLRX2, GLRX3, GLRX5, GNAI3, GNG5, GON7, GSKIP, GTF2B, GTF2F2, HAT1, HEBP2, HIGD1A, HMGB1, HMGN1, HPRT1, HSPA14, HSPE1, IFT25, INSIG2, ISCA2, ITGB3BP, LAMTOR3, LAMTOR5, LAPTM4A, LMBRD1, LRR1, LSM5, LYSET, MAGOHB, MCTS1, MDH1, MED4, MED7, METTL5, METTL9, MICU2, MIS18A, MIX23, MMADHC, MNAT1, MORF4L2, MORN2, MOSPD1, MRPL1, MRPL35, MRPL44, MRPS10, MRPS35, MRPS6, MTCH2, MTIF3, MYCBP, MYL12A, MYL12B, MZT1, NAE1, NAPG, NDFIP1, NDUFA12, NDUFB5, NDUFC2, NIF3L1, NIPSNAP3A, NMI, NOP10, NPM1, NRAS, NUDCD2, NUDT15, NUDT5, NUP35, NUP37, OBI1, OLA1, ORC4, OSER1, OSTC, PAFAH1B2, PAIP1, PCBP2, PCMT1, PFDN4, PGRMC1, POLR2C, POMP, PPA1, PPA2, PPCS, PPIL3, PPP2CA, PPP2R3C, PRKAG1, PRR13, PRTFDC1, PSMA1, PSMA2, PSMC6, PSMD10, PSMD14, PSMG1, PSMG2, PTP4A2, PWP1, RAB6A, RALA, RAN, RARS1, REEP5, RFC5, RHEB, RIDA, RPF1, RSL24D1, SAP18, SDHAF3, SDHD, SEC61G, SELENOF, SFT2D1, SKP1, SLC35A1, SMIM30, SMS, SNRPB2, SNRPE, SNRPF, SNX14, SNX3, SPCS1, SPCS3, SREK1IP1, SRI, SRP14, SRSF3, SRSF9, SS18L2, SSR3, STMP1, SUB1, SUGT1, SUMO1, SUMO2, TATDN1, TBPL1, TCAIM, TGDS, TIMCC, TMEM126B, TMEM14A, TMEM14B, TMEM14C, TMEM230, TMEM50A, TMEM50B, TMEM9B, TP53RK, TPRKB, TRIAP1, TRMT10C, TSPAN6, TXNDC12, TXNDC9, UBE2A, UBE2B, UBE2D2, UBE2E1, UBE2E3, UCHL3, UQCC6, VAPA, VBP1, VMA21, VPS29, VRK1, WDR89, XTBD1, YIPF1, YPEL5, ZCCHC10, ZCRB1, ZFAND1, ZNF277

Column: 43018_2023_628_MOESM2_ESM.xlsx-Table_S7-GPgreenyellow
Genes (190): A2M, ABCA8, ABCC9, ACSS3, ADAM22, ADAM33, ADAMTS3, ADAMTSL2, ADAMTSL3, ADD2, ADGRD1, AKT3, AMPH, ANGPT1, AOC3, AR, ARHGAP20, ATP8B2, BCHE, BHLHE22, BHMT2, BOC, C14orf132, C1QTNF7, C1S, C7, CACNB2, CBLN4, CD200, CDO1, CLSTN2, CNKSR2, CNRIP1, CNTN1, CNTN4, COL14A1, COL21A1, CPEB1, CPED1, CPXM2, CRISPLD1, CYP1B1, DAAM2, DCLK1, DCN, DIXDC1, DLC1, DLG2, DMGDH, DOK6, DZIP1, EBF2, ECRG4, EFHD1, ENOX1, EPHA3, ESR1, EVC2, FAM110B, FAM43B, FAT4, FBLN1, FBLN5, FGF10, FGF14, FGF7, FHL1, FHL5, FREM1, GASK1A, GHR, GLI1, GLP2R, GNG11, GPR88, GPRASP1, GREM2, GSTM5, GUCY1A1, HGF, HSPA12B, ID4, IGFBP7, IL1R1, INMT, ITGA9, JAM3, KCNE4, KCNJ8, KCNK2, KCNT2, LAMA2, LHFPL6, LMOD1, LRCH2, LRFN5, LRRN3, LRRN4CL, LSAMP, MAN1C1, MAP1B, MEOX2, METTL24, MFAP4, MGP, MOXD1, MPDZ, MYOZ3, NALCN, NAP1L3, NDN, NEGR1, NHSL2, NIPSNAP3B, NLGN3, NRK, NUDT10, OGN, OMD, PABPC4L, PABPC5, PCDH18, PDE1A, PDE3A, PDGFRA, PDZD4, PDZRN4, PEG3, PGR, PLPPR4, PODN, PPFIA2, PRDM6, PREX2, PRKG1, PRSS35, PTGER3, PTGFR, PURG, RBMS3, RCAN2, RECK, REM1, RFTN2, RGL1, RGS22, RGS7BP, RNF150, RNF180, RORB, RTL5, RUNX1T1, SAMD11, SCN2B, SCN4B, SCN7A, SCRG1, SCUBE2, SEMA6D, SEPTIN4, SETBP1, SFRP1, SFRP4, SLIT2, SMCO3, SMOC2, SPARCL1, SULT1C4, SVEP1, SYNPO2, TCF4, TGFB3, TMEM119, TMEM130, TRO, TRPC1, TSHZ2, TUB, TXLNB, ZCCHC18, ZCCHC24, ZDHHC15, ZEB1, ZEB2, ZNF135, ZNF423, ZNF471, ZNF660, ZNF667, ZNF728

Column: 43018_2023_628_MOESM2_ESM.xlsx-Table_S7-GPmignightblue
Genes (97): ADAP2, AIF1, ATP8B4, BTK, C1QA, C1QB, C1QC, C1orf162, C3AR1, C5AR1, CCR1, CD101, CD14, CD163, CD180, CD300C, CD33, CD4, CD53, CD80, CD84, CD86, CLEC4A, CLEC7A, CMKLR1, CSF1R, CYBB, CYRIA, DOK2, DOK3, EVI2A, EVI2B, FCER1G, FCGR2A, FCGR2B, FOLR2, FPR1, FPR3, GNB4, GPR141, GPR183, GPR65, HAVCR2, HCK, HK3, HLA-DOA, HLA-DPA1, HLA-DPB1, IGSF6, ITGA4, ITGAX, LAIR1, LAPTM5, LAT2, LILRA2, LILRA5, LILRA6, LILRB2, LILRB4, LRRC25, LST1, LY86, MARCHF1, MNDA, MS4A4A, MS4A6A, MS4A7, NCKAP1L, NLRC4, NLRP3, OSCAR, PDCD1LG2, PDE4B, PILRA, PLEK, PLEKHO2, QKI, RNASE6, SAMSN1, SIGLEC10, SIGLEC7, SIGLEC9, SIRPB2, SLAMF8, SRGN, ST8SIA4, STX11, TASL, TFEC, THEMIS2, TIPE2, TLR4, TLR7, TLR8, TYROBP, VSIG4, WIPF1

Column: 43018_2023_628_MOESM2_ESM.xlsx-Table_S7-GPpink
Genes (220): ABHD10, AK2, AP1S1, ARPC4, ATP5F1E, ATP5MC2, ATP5MC3, ATP5ME, ATP5MF, ATP5MG, ATP5MJ, ATP5PB, ATP5PD, ATP5PF, ATP5PO, ATP6V0B, ATP6V0E1, ATP6V1F, ATRAID, AUP1, BLOC1S1, BOLA3, BRK1, BTF3, BUD31, C14orf119, C19orf53, CASP4, CCDC167, CD63, CFAP68, CHCHD1, CHCHD2, CINP, CLIC1, CMC1, CNPY2, COA3, COA4, COA8, COMMD1, COPS6, COPS9, COQ3, COX14, COX17, COX4I1, COX5A, COX5B, COX6C, COX7A2, COX7B, COX7C, COXFA4, CWC15, DAD1, DBI, DNAJC19, DPY30, DYNLL1, DYNLT1, EIF3I, EMC3, EMG1, ENY2, FAM162A, FDX1, FRG1, GEMIN6, GSTO1, GTF2H5, GTF3A, HIGD2A, HIKESHI, HINT1, HSBP1, HSD17B10, IFTAP, JAGN1, KGD4, LAMTOR1, LAMTOR4, LSM2, LSM3, LSM6, MEA1, MPDU1, MRPL13, MRPL17, MRPL20, MRPL21, MRPL23, MRPL27, MRPL32, MRPL36, MRPL39, MRPL40, MRPL47, MRPL48, MRPL51, MRPL57, MRPL58, MRPS15, MRPS18C, MRPS28, MRPS33, MSRB2, MYG1, NAA10, NAA20, NANS, NDUFA1, NDUFA2, NDUFA8, NDUFA9, NDUFAB1, NDUFAF2, NDUFB1, NDUFB11, NDUFB2, NDUFB3, NDUFB4, NDUFB8, NDUFB9, NDUFC1, NDUFS3, NDUFS4, NDUFS5, NEDD8, NELFE, NFU1, NIT2, NME1, NUTF2, NXT1, OST4, OXSM, PARK7, PARL, PDCD5, PDCL3, PDZD11, PET100, PIN4, POLE4, POLR1H, POLR2G, POLR2H, POLR2J, POLR2K, POLR3K, POP5, POP7, PPIA, PPIH, PQBP1, PSMA4, PSMA5, PSMB1, PSMB3, PSMB5, PSMD13, PSME1, PSME2, PTMA, PTRHD1, PTS, RBIS, RBX1, RNF181, RNF7, RPA3, RPL26L1, RPL36AL, RPS27L, RTRAF, SDHB, SEC61B, SELENOK, SERF2, SF3B5, SF3B6, SLIRP, SNRNP25, SNRPC, SNRPG, SOD1, SQOR, SRPRB, SSBP1, SUCLG1, SURF1, TAF10, TBCA, THOC7, THYN1, TIMM10, TIMM13, TIMM17B, TIMM23, TIMM8B, TIMM9, TMA7, TMEM126A, TMEM258, TRAPPC2L, TRAPPC4, TSLIG1, TXN, TXNDC17, UBL5, UQCC2, UQCR10, UQCR11, UQCRB, UQCRH, UQCRQ, WDR83OS, ZCCHC17, ZNHIT1

Column: 43018_2023_628_MOESM2_ESM.xlsx-Table_S7-GPpurple
Genes (211): ADK, ADORA2B, AIMP2, ALDOA, ANLN, ANXA2, ARHGAP11A, ASF1B, ASPM, AUNIP, AURKA, AURKB, BAK1, BARD1, BIRC5, BLM, BORA, BUB1, BUB1B, CCNA2, CCNB1, CCNB2, CCNF, CCT5, CDC20, CDC25A, CDC25C, CDC45, CDC6, CDCA2, CDCA3, CDCA5, CDCA8, CDK1, CDKN3, CDT1, CENPA, CENPF, CENPH, CENPI, CENPK, CENPM, CENPN, CENPO, CENPW, CEP55, CHEK1, CHRNA5, CIP2A, CKAP2, CKAP2L, CKS2, CSTF2, DBF4, DDIAS, DEPDC1, DHFR, DIAPH3, DLAT, DLGAP5, DSCC1, DSN1, DTL, E2F1, E2F8, ECT2, EIF2S1, EIF2S2, ELOVL6, ENO1, ERCC6L, ESCO2, EXO1, EZH2, FAM111B, FANCI, FBXO45, FEN1, FOXM1, GAPDH, GGH, GINS1, GINS2, GPSM2, GRPEL1, GTSE1, H2AC6, H2AZ1, H2BC11, H2BC12, H2BC5, H3C2, H3C3, HDGF, HELLS, HJURP, HMGA1, HMGB2, HMGB3, HMMR, KIF11, KIF14, KIF15, KIF18A, KIF18B, KIF20A, KIF20B, KIF22, KIF23, KIF2C, KIF4A, KNL1, KNSTRN, KPNA2, LDHA, LMNB1, MAD2L1, MCM10, MCM2, MCM4, MELK, MND1, MPHOSPH6, MTFR2, MTHFD2, MYBL2, NCAPG, NCAPH, NCBP2, NDC1, NDC80, NEIL3, NEK2, NFE2L3, NMU, NUF2, NUP62CL, NUSAP1, OIP5, ORC1, ORC6, PA2G4, PAICS, PARPBP, PBK, PCLAF, PCNA, PDIA3, PGK1, PIMREG, PKM, PLAC8, PLK1, PLK4, POC1A, POLE2, POLE3, PRC1, PRR11, PSMD7, PTTG1, RACGAP1, RAD51, RAD51AP1, RAD54B, RFC2, RFC3, RFC4, RHNO1, RMI2, RPN2, RRM1, RRM2, SACK1D, SAPCD2, SGO1, SGO2, SHCBP1, SKA1, SKA3, SLBP, SLC16A1, SLC2A1, SMC2, SNRPA1, SPAG5, SPC24, SPC25, STIL, STMN1, TK1, TOP2A, TPI1, TPX2, TRAIP, TRIP13, TROAP, TTK, TUBA1C, TUBA4A, TUBG1, TYMS, UBE2C, UBE2T, UNG, WDHD1, WDR76, YARS2, ZNF367, ZWILCH, ZWINT

Column: 43018_2023_628_MOESM2_ESM.xlsx-Table_S7-GPred
Genes (263): ABCA2, ABL1, ADCY6, ADCY7, ADGRL1, AHDC1, AKAP13, ANAPC2, ANKRD11, ANKRD52, AP5B1, APC2, ARAP1, ARHGAP17, ARHGAP39, ARHGEF1, ARHGEF11, ARID1A, ASB16, ATG2A, ATN1, ATXN2L, BAZ2A, BCL9L, BCORL1, BICRA, BRD1, BRD2, BRD3, BRD4, BRPF3, CABIN1, CACTIN, CAMTA2, CASKIN2, CCDC142, CCDC9, CDC42BPB, CELSR2, CEP164, CHD3, CHERP, CIC, CIZ1, CLCN7, CNOT3, CNTROB, CPSF1, CRAMP1, CREBBP, CRTC1, CTC1, CUL9, DAGLA, DENND2B, DENND4B, DEPDC5, DHX34, DLG5, DMWD, DOCK6, DOT1L, EDC4, EHBP1L1, EHMT1, ELL, EML3, EP300, EP400, FAM193A, FBRS, FBRSL1, FBXL18, FGD1, FHIP2B, FOXK1, GBF1, GNL3L, GOLGA2, GOLGA3, GON4L, GTF3C1, HCFC1, HDAC5, HDAC7, HERC2, HGS, HIC2, HIVEP1, IKZF4, INPP5E, INPPL1, INTS3, IQCN, IQSEC1, ITPKB, KATNIP, KCNC3, KDM4B, KDM6B, KIF21B, KLC2, KLHL29, KMT2D, KSR1, LAMA5, LARP1, LDB1, LRRK1, MAFK, MAN2A2, MAP3K6, MAPK7, MAPKBP1, MAST3, MAU2, MAVS, MBD6, MDC1, MECP2, MED12, MED15, MEF2D, MEGF8, MGRN1, MICAL3, MIDEAS, MIER2, MINK1, MLLT1, MLLT6, MLXIP, MNT, MPRIP, MRTFA, MTCL2, MTSS2, MYBBP1A, MYH9, MYO18A, MYO9B, NCDN, NCOR2, NDOR1, NDST1, NEURL4, NFIC, NFIX, NOD1, NOTCH1, NPHP4, NR2C2, NUMA1, PCNT, PCNX3, PHC1, PHF12, PHF2, PHRF1, PI4KA, PIEZO1, PIP5K1C, PKD1, PLBD2, PLCD4, PLEC, PLEKHH3, PLXND1, POGZ, POLR2A, POM121, PPM1F, PPP1R12C, PPP1R9B, PPRC1, PRDM2, PROB1, PROSER3, PRPF40B, PRR12, PRRC2A, PRRC2B, PRX, PTPN23, RAB11FIP3, RAI1, RALGDS, RAPGEF1, RARA, RAVER1, RBM19, RERE, REXO1, RFX1, RIPOR1, RNF123, RPTOR, SAFB, SAFB2, SBF1, SBNO2, SCAF1, SEC14L1, SETD1A, SETD1B, SIK3, SIN3B, SKI, SLC7A6, SLX4, SMARCC2, SMCR8, SMG6, SNAPC4, SNX29, SOX12, SP2, SPEN, SRCAP, SRRM2, SSH1, SYMPK, SZT2, TAOK2, TCOF1, TECPR2, TMEM94, TNRC18, TNS3, TOM1L2, TRIM56, TRIO, TRRAP, UBE2O, UBR4, ULK1, UNKL, USP20, USP36, WDR81, WIZ, WWC3, YLPM1, ZC3H3, ZC3H4, ZC3H7B, ZFHX2, ZMIZ1, ZMIZ2, ZNF142, ZNF335, ZNF362, ZNF500, ZNF512B, ZNF592, ZNF609, ZNF629, ZNF70, ZNF707, ZNF865, ZSWIM8, ZSWIM9, ZZEF1

Column: 43018_2023_628_MOESM2_ESM.xlsx-Table_S7-GPsalmon
Genes (123): ADAMTS10, ADAMTS4, ADARB1, ADGRA2, ADGRB2, AMOTL1, APBA2, ATP10A, B4GALNT1, BEST1, BTBD19, C11orf96, C1R, CACNA1H, CCDC102A, CCDC184, CD248, CHST1, CLIP3, CNTNAP1, COL15A1, COL16A1, COL18A1, COL4A1, COL4A2, CORO6, CPT1C, CPZ, CRISPLD2, CSDC2, CSMD2, CTIF, CYGB, CYTH3, DLG4, EGFLAM, ELFN1, ELN, ENG, EVC, FGFR1, FMNL3, GGT5, GJC1, GLI2, GPR162, GPSM1, GREB1, HEG1, HIC1, HLX, HRH2, HSPA12A, HSPG2, IFFO1, IGDCC4, INSYN1, ISLR2, KANK2, KIAA1755, LAMB2, LIMS2, LRP1, LRRC32, LRRN2, LTBP2, LZTS1, MAP3K12, MCAM, MDGA1, MEDAG, MEGF6, MMP17, MMP19, NACAD, NCKAP5L, NFATC4, NKD1, NKD2, NLGN2, NOTCH3, NPR2, NRXN2, NUMBL, PALM, PCBP3, PCDHGA12, PDGFRB, PDZD2, PHLDB1, PHYHIP, PLXDC1, PNMA8B, PRELP, PRICKLE2, PTGIR, PTH1R, RAB3IL1, RADIL, RBPMS2, RFTN1, RGMA, S1PR2, SEPTIN5, SH3BP5, SH3RF3, SHANK1, SLC6A1, SMO, SNED1, SORCS2, TBX2, TBXA2R, TMEM204, TNS1, TSPAN9, TTC7B, VASH1, VENTX, WDR86, YPEL4, ZBTB47, ZNF853

Column: 43018_2023_628_MOESM2_ESM.xlsx-Table_S7-GPtan
Genes (145): ABCA9, ACKR1, ADAMTS1, ADAMTS18, ADAMTS8, ADAMTS9, ADGRB3, ADGRF5, ADGRL4, ANGPTL1, ANK2, ANO2, APLNR, APOLD1, ARHGEF15, ATOH8, ATP1A2, ATP1B2, BACH2, BCL2, BCL6B, CADM3, CALCRL, CAVIN2, CCDC102B, CCDC3, CCM2L, CD300LG, CD34, CD93, CDH5, CLDN5, CLEC14A, CLEC1A, CLEC3B, COL23A1, COL25A1, CUBN, CXCL12, CYYR1, DIPK2B, EBF1, EBF3, ECSCR, EDNRB, ELMO1, EMCN, ERG, ESAM, EXOC3L2, F2RL3, FAM107A, FAM110D, FAM124B, FAM13C, FILIP1, FLT4, FZD4, GFRA2, GIPC3, GJA4, GPIHBP1, GPR4, HRC, HSPB6, IGF1, IL3RA, ITGA8, ITPR1, JAM2, KANK3, KCNN3, KDR, KIF26A, LDB2, LHX6, LOXHD1, LRRC4B, LYVE1, MMRN2, MYCT1, MYOCD, NGFR, NISCH, NOTCH4, NOVA2, NPR1, NTRK3, OTUD7A, PCDH12, PDE2A, PHACTR1, PKNOX2, PLAC9, PLVAP, POU6F1, PRCD, PTCH2, PTPN5, PYGM, RAMP2, RAMP3, RASIP1, RBP7, RGS11, RHOJ, RNF112, RSPO1, RUBCNL, S1PR1, SAMD3, SCARF1, SELP, SEMA3G, SH2D3C, SHANK3, SHE, SHROOM4, SLC5A4, SLCO1C1, SLIT3, SOCS2, SOX17, SOX18, STARD8, STUM, SYNE1, SYT15, TAL1, TAMALIN, TDRD10, TECTA, TEK, THSD7A, TIE1, TLL1, TMEM88, TNRC6C, TNS2, TNXB, TTYH2, USHBP1, VWF, ZNF366, ZNF385D

Column: 43018_2023_628_MOESM2_ESM.xlsx-Table_S7-GPturquoise
Genes (446): AAK1, AARSD1, ABCA10, ACACB, ACCS, ACIN1, ADAMTS13, ADCY4, ADGRB1, AGAP4, AGAP6, AGER, AGO3, AHI1, AKAP17A, AKAP8L, AKAP9, ALOX12, ANKDD1A, ANKRD23, ANKRD24, ANKRD26, ANKRD36, ANO8, AOC2, APBB3, ARHGAP33, ARMCX4, ASH1L, ASIC3, ATG16L2, ATM, ATP2A1, ATXN2, ATXN7, ATXN7L2, BBS1, BLTP1, BOD1L1, BPTF, BRD10, BRICD5, BRSK2, BTAF1, C5orf58, C6orf163, CA3, CACNB1, CAPN3, CARMIL3, CATSPER2, CBARP, CCDC144A, CCDC146, CCDC154, CCDC17, CCDC18, CCDC180, CCDC191, CCDC39, CCDC40, CCDC78, CCNL1, CCNL2, CDK11A, CDKL5, CDRT4, CEACAM19, CENATAC, CENPT, CEP250, CEP290, CES4A, CFAP206, CFAP44, CFAP70, CHD2, CHD5, CHD6, CHKB, CHMP4A, CLASRP, CLCN6, CLK1, CLK4, CNTRL, COL27A1, COLQ, CPT1B, CRYBG3, CRYGS, CSAD, D2HGDH, DCDC2B, DCST2, DDX39B, DDX47, DENND3, DLEC1, DLK2, DMPK, DMTF1, DMXL2, DNAAF1, DNAAF9, DNAH1, DNAH17, DNASE1, DNHD1, DOC2A, DPY19L2, DST, DYNC2I1, DYNLT4, DZIP1L, EBLN2, EGFL8, EIF4A1, EME2, EML6, ENGASE, ENO3, ERN1, ERVW-1, ESR2, FAM156B, FAM193B, FAM227A, FAM229A, FBF1, FCHSD1, FLACC1, FLCN, FLG, FNBP4, FPGT-TNNI3K, FSCN2, GABBR1, GABRE, GABRR2, GADD45G, GARIN1A, GATD1, GCNA, GIGYF1, GIPR, GLI4, GNB3, GNRH1, GOLGA8A, GOLGA8B, GOLGA8R, GPATCH8, GPC2, GPR75, GPS2, HAUS7, HDAC10, HEATR4, HECTD4, HERC1, HIF3A, HOXD3, HPX, HRNR, HSF4, HYPK, IFI30, IGFN1, IMPG1, INCA1, INPP5B, INTS6L, IRF9, ITGA10, JAKMIP3, JMJD7-PLA2G4B, KANSL1, KAT6A, KCNAB3, KCNIP2, KCNMB3, KCTD13, KCTD7, KIAA0753, KIFC2, KLHL11, KLHL17, KMT2A, KMT2C, KMT2E, KRTCAP2, L3MBTL1, LCAT, LCNL1, LDHAL6B, LENG8, LHX4, LIME1, LMBR1L, LMNTD2, LPIN3, LRRC37A, LRRC37A2, LRRC37A3, LRRC37B, LTB4R, LTB4R2, LUC7L, LY6G5B, LYG1, MACF1, MAK, MAMDC4, MAN2C1, MAP3K10, MAPK15, MAPK8IP3, MASP2, MATCAP1, MC1R, MDM4, MDN1, MICAL1, MLANA, MPP3, MRI1, MRNIP, MROH7, MRPL38, MRTFB, MS4A14, MS4A4E, MSH5, MSS51, MST1, MTG1, MYCBPAP, MYH3, MYH7B, MYO15A, MYO18A, MYSM1, MZF1, NAPSA, NBPF10, NBPF12, NBPF14, NBPF15, NBPF20, NBPF9, NEIL1, NFAT5, NFKBID, NFKBIZ, NINL, NKTR, NLRC5, NNAT, NOS3, NPHP3, NPIPA1, NPIPA5, NPIPB11, NPIPB3, NPIPB4, NPIPB5, NRBP2, NRG2, NUTM2G, NXF1, OBSCN, OTUD3, OXER1, PABPC1L, PAN2, PARP10, PATL2, PCDHGC4, PCDHGC5, PER1, PGGHG, PGS1, PHACTR4, PHF21A, PHKG1, PIK3R6, PILRB, PITPNM2, PLA2G6, PLCH2, PLEKHH2, PLXNA3, PLXNB3, PMFBP1, PNISR, PNMA3, PNPLA7, POMK, PPFIA4, PRDM15, PROCA1, PROX2, PRR33, PRRT1, PRRT2, PRSS50, PRSS53, QRICH2, RAB24, RAD52, RAD54L2, RAPGEF3, RASA4, RBBP6, RBM25, RBM44, RBM5, RBM6, REC8, REV3L, RIPOR3, RNF169, RNF207, ROBO3, RSKR, RSRP1, RTEL1, RUFY4, RYR3, SAXO4, SCN8A, SCNN1D, SEC31B, SEPTIN1, SETD2, SETD5, SFI1, SFMBT2, SFSWAP, SGSH, SGSM2, SH2B1, SHPRH, SIRAL2, SLC10A6, SLC12A6, SLC13A4, SLC16A8, SLC23A3, SLC25A27, SLC25A45, SLC26A1, SLC26A11, SLC4A5, SLC9A5, SLFNL1, SMG1, SNX15, SPATA25, SPATA31G1, SPDYA, SPDYE2, SPEG, SPNS1, SPRED3, SPTBN5, SRGAP3, STARD9, STC1, STK36, STRADA, STX1B, SUGP2, SYNGAP1, TAF1C, TAS2R20, TAS2R5, TBC1D3F, TBX1, TBX19, TEKTIP1, TEPSIN, TJAP1, TMEM178A, TMEM91, TMPRSS9, TNFRSF25, TNNT2, TNRC6A, TOGARAM2, TOP3B, TRIM52, TRIM66, TSC1, TSNAXIP1, TSPOAP1, TSPYL2, TSSK4, TTC21A, TTC34, TTLL3, TTN, TUBG2, TUBGCP6, TUT4, UAP1L1, UBAP1L, UCP3, USP34, USP49, UTRN, UVSSA, VAMP1, VHL, VPS13B, WASHC2C, WDR27, WDR97, WHRN, WSB1, YJEFN3, YJU2B, ZBED6, ZBTB37, ZDBF2, ZDHHC11B, ZFC3H1, ZMAT1, ZNF10, ZNF154, ZNF224, ZNF236, ZNF276, ZNF337, ZNF354B, ZNF37A, ZNF407, ZNF445, ZNF587, ZNF621, ZNF692, ZNF783, ZNF785, ZNF814, ZNF862

Column: 43018_2023_628_MOESM2_ESM.xlsx-Table_S7-GPyellow
Genes (323): ABCD2, ABI3, ACAP1, ADA2, ADGRE2, ADRB2, AKNA, ANKRD44, AOAH, APBB1IP, APOBR, ARHGAP15, ARHGAP25, ARHGAP30, ARHGAP45, ARHGAP9, ARHGEF6, ARID5A, ARMH1, ARRB2, ASB2, BATF3, BIN2, BLK, BTLA, C11orf21, CACNA1I, CARMIL2, CASS4, CCDC69, CCL17, CCL19, CCL21, CCL22, CCL4, CCL5, CCR2, CCR4, CCR5, CCR7, CCR8, CD19, CD1C, CD1D, CD1E, CD2, CD209, CD22, CD226, CD247, CD27, CD28, CD300LB, CD37, CD38, CD3D, CD3E, CD3G, CD40LG, CD48, CD5, CD6, CD69, CD7, CD72, CD79A, CD79B, CD8A, CD8B, CD96, CEACAM21, CEACAM4, CELF2, CETP, CFP, CIITA, CLEC10A, CLEC17A, CLEC2D, CLEC4E, CLEC4G, CLEC9A, CLIC2, CLNK, CNR2, COL19A1, CORO1A, CR1, CR2, CRTAM, CSF2RA, CSF2RB, CSF3R, CST7, CTLA4, CXCL13, CXCR4, CXCR6, CYSLTR1, CYTH4, CYTIP, DNASE1L3, DOCK10, DOCK2, DOCK8, DPEP2, DTHD1, EBI3, EID3, EOMES, EVL, FAM78A, FCER2, FCMR, FCRL1, FCRL2, FCRL3, FCRL5, FCRL6, FCRLA, FGD2, FGD3, FGL2, FGR, FLI1, FLT3, FMNL1, FNBP1, FOXP3, FYB1, GAB3, GAPT, GBP5, GIMAP1, GIMAP4, GIMAP5, GIMAP6, GIMAP7, GIMAP8, GMFG, GP1BA, GPR132, GPR171, GPR174, GPR18, GRAP2, GZMH, GZMK, GZMM, HCLS1, HCST, ICOS, IKZF1, IKZF3, IL10RA, IL12RB2, IL16, IL18BP, IL18RAP, IL21R, IL24, IL2RA, IL2RB, IL7R, IRF4, ITGAL, ITK, ITPRIPL1, JAK3, JAML, KCNA3, KCNAB2, KCNE1, KLHL14, KLHL6, KLRB1, KLRG1, KLRK1, LAG3, LAX1, LCP1, LCP2, LILRA4, LILRB1, LILRB3, LILRB5, LIMD2, LINGO3, LSP1, LY9, LYL1, MAL, MAP4K1, MATK, MCOLN2, MEFV, MERTK, MFNG, MPEG1, MS4A1, MYO1F, MYO1G, NAIP, NCF1, NCF4, NELL2, NFAM1, NIBAN3, NRROS, NUGGC, P2RX5, P2RX7, P2RY10, P2RY13, P2RY14, P2RY8, PAPLN, PARP15, PARVG, PASK, PAX5, PDCD1, PIK3CD, PIK3CG, PIK3R5, PKHD1L1, PLA1A, PLA2G2D, PLD4, POU2F2, PPM1K, PPP1R16B, PREX1, PRF1, PRKCB, PSTPIP1, PTPN22, PTPN7, PTPRC, PTPRCAP, PTX3, PYHIN1, RASAL3, RASGRP2, RASGRP4, RASSF4, RBP5, RCSD1, RELT, RGL4, RGS18, RHOH, RIPOR2, RNF166, RUNX3, S1PR4, SAMHD1, SASH3, SCIMP, SCML4, SELE, SELL, SH2D1A, SHISAL2A, SIGLEC1, SIGLEC14, SIRPG, SIT1, SLA, SLA2, SLAMF1, SLC24A4, SLC9A9, SLFN12L, SMAP2, SNAI3, SNX20, SNX22, SP140, SPI1, SPN, SPOCK2, STAB1, STAB2, STAT4, TAGAP, TBC1D10C, TBX21, TCL1A, TESPA1, THEMIS, TIFAB, TIGIT, TIPE3, TLR10, TMC8, TMEM131L, TMEM156, TMEM255B, TMEM273, TNFAIP3, TNFRSF13B, TNFRSF13C, TNFRSF1B, TNFRSF4, TNFSF14, TNFSF8, TRAF1, TRAF3IP3, TRAT1, TREML1, TRIM22, TSPAN32, UBASH3A, VPREB3, WAS, WDFY4, WNT10B, XCR1, ZAP70, ZBTB32, ZC3H12D, ZNF831

Column: 43018_2023_628_MOESM2_ESM.xlsx-Table_S13-Primary_Antibodies
Genes (9): CYP3A5, GATA6, HNF1A, KRT17, KRT19, KRT5, KRT81, S100A2, SLC29A1
